Paper: PMC8085772
Source: Rummagene, which extracts columns of genes from supplementary tables. Genes are given as human symbols even where the study used another organism, and not in the table's order.

Column: JCB_202009179_DataS1.xlsx-Proteins_Peptides-Gene_Symbol
Caption: spectrometric analyses. Peptide-spectrum match (PSM) values for FLAG-His–tagged CRTDel52-derived peptides are indicated (see also **Data S1**)  shows mass spectrometry data on purified CRTDel52 monomers and dimers  Click here for additional data file
Genes (52): ACTB, ATP5F1A, ATP5F1B, ATP9B, C1QBP, CCT2, CCT4, CCT5, CCT6A, COL6A3, GANAB, HNRNPK, HSP90B1, HSPA2, HSPA5, HSPA6, HSPD1, ITSN1, JMJD6, KIF11, KRT1, KRT10, KRT18, KRT2, KRT7, KRT8, KRT9, LBR, NAP1L1, NAP1L4, NPM1, NUCLEOLIN, P4HB, PALLD, PHGDH, PKM, PLAT, PLEC, PTBP1, PUF60, RBBP7, RPL4, RPS2, RPSA, RUVBL1, SEMA4F, TBC1D5, TGIF1, TNRC6B, TUBA1A, TUBB, TUBB4A
